Paper: PMC9040432
Gene lists read by software from the paper's tables and supplementary files (Rummagene). Names were converted to human gene symbols, whatever the organism studied; row order is not kept.

Column: mmc6.xlsx-Feuil2-Unnamed_0
Caption: Table S5. Cell viability assay of the siRNA screen, related to Figure 4
Genes (139): ADAR, ALDOA, ATP6V1B2, ATXN2L, BUB3, CAPRIN1, CBR1, CCAR2, CCT2, CCT8, CRKL, CTSL, DAZAP1, DDX1, DDX17, DDX3Y, DDX5, DDX6, DHX9, EEF2, EIF3F, EIF4G1, EIF4H, ELAVL1, EWSR1, FAM120A, FASN, FLNA, FLNB, FUBP1, FUBP3, FUS, G3BP1, G3BP2, GPI, HDLBP, HNRNPA0, HNRNPA1, HNRNPA1L2, HNRNPA2B1, HNRNPA3, HNRNPC, HNRNPD, HNRNPDL, HNRNPF, HNRNPH1, HNRNPH2, HNRNPH3, HNRNPK, HNRNPL, HNRNPM, HNRNPR, HNRNPU, HNRNPUL1, HNRNPUL2, HSP90AB1, HSPA4, IGF2BP1, IGF2BP2, IGF2BP3, ILF2, ILF3, KHSRP, KPNA2, KPNB1, LARP1B, LARP4B, LDHB, MAP4, MATR3, MOV10, MRPL22, MTHFD1, NONO, NTPCR, NUCLEOLIN, NUDT21, NUFIP2, PA2G4, PABPC1, PABPC4, PARK7, PARP1, PCBP1, PCBP2, PDLIM1, PGK1, POLDIP3, PPIA, PRKDC, PRRC2A, PTBP1, PURA, QKI, RACK1, RALY, RAN, RANGAP1, RBM14, RBM4, RBMX, RPL12, RPS16, RPS19, RPS20, RPS3, RPS3A, RRBP1, RTCB, SAFB, SARNP, SERBP1, SFPQ, SND1, SNRPD2, SRSF1, SRSF3, SRSF7, ST13, STIP1, STRAP, SYNCRIP, TAGLN2, TARDBP, TIA1, TRIM28, TSLIG3A, UBA1, UBAP2L, UPF1, USO1, USP10, XRCC5, XRCC6, YBX1, YBX3, ZC3HAV1, ZFR, ZNF326

Column: mmc4.xlsx-SARS-CoV-2_over_Mock-infected-PreyGene
Caption: proteins were also significantly and reproducibly enriched in our experiments (Figures 1C and 1D; **Table S3**)  Table S3. SAINTexpress analyses of the ChIRP-MS dataset, related to Figure 1
Genes (1001): AARS1, AASDHPPT, ABCE1, ABCF1, ABCF2, ABI1, ACACA, ACADM, ACAT1, ACAT2, ACBD3, ACE2, ACIN1, ACLY, ACO2, ACP1, ACTA2, ACTG1, ACTN1, ACTN2, ACTN4, ADAR, ADSS2, AHCY, AHSA1, AIMP1, AIMP2, AIP, AK1, AK3, AKAP1, AKAP8, AKAP8L, AKR1A1, AKR1B1, AKR7A2, ALDH1B1, ALDH3A2, ALDH7A1, ALDOA, ALDOC, ALKBH5, ALYREF, ANP32A, ANXA1, ANXA11, ANXA2, ANXA5, ANXA6, ANXA7, AP1B1, APEX1, API5, APP, APRT, ARF3, ARHGDIA, ARPC4, ASNS, ATIC, ATP1B3, ATP5F1A, ATP5F1B, ATP5PO, ATP6V1B2, ATP6V1G1, ATXN10, ATXN2, ATXN2L, BAIAP2, BANF1, BCCIP, BCLAF1, BLMH, BPNT1, BSG, BUB3, BZW1, BZW2, C1QBP, CA2, CACYBP, CALD1, CALR, CAND1, CANX, CAPRIN1, CAPZA1, CAPZB, CAT, CBR1, CBX3, CCAR2, CCDC124, CCDC43, CCT2, CCT3, CCT4, CCT5, CCT6A, CCT7, CCT8, CD180, CD2BP2, CDC37, CDC5L, CDK1, CDKN2A, CDSN, CDV3, CELF1, CELF2, CFAP20, CFL1, CGGBP1, CHCHD1, CHMP2B, CHMP4B, CHMP5, CHTOP, CIRBP, CIZ1, CKAP4, CKAP5, CKB, CLIC1, CLNS1A, CLTC, CLUH, COPS4, CPNE3, CPSF6, CPSF7, CRKL, CS, CSDE1, CSE1L, CSNK2A1, CSPG4, CSTB, CSTF2, CSTF3, CTPS1, CTTN, CUTA, CYCS, CYRIB, DAP3, DARS1, DARS2, DAZAP1, DBNL, DBR1, DCTN1, DCTN2, DCTN3, DDRGK1, DDX1, DDX17, DDX19A, DDX21, DDX39A, DDX39B, DDX3X, DDX3Y, DDX42, DDX46, DDX5, DDX6, DENR, DES, DFFA, DHX15, DHX30, DHX9, DIS3, DLD, DLST, DMBT1, DNAJA1, DNAJA2, DNAJA3, DNAJB11, DNAJC7, DNAJC8, DNAJC9, DNM1L, DNM2, DOK7, DRG1, DTYMK, DUSP3, DYNC1H1, ECI1, EDC4, EDF1, EEF1A1, EEF1B2, EEF1D, EEF1E1, EEF1G, EEF2, EFTUD2, EIF1AX, EIF2A, EIF2AK2, EIF2S1, EIF2S2, EIF2S3B, EIF3A, EIF3B, EIF3C, EIF3D, EIF3E, EIF3F, EIF3G, EIF3H, EIF3I, EIF3J, EIF3K, EIF3L, EIF4A1, EIF4A2, EIF4A3, EIF4B, EIF4G1, EIF4G2, EIF4H, EIF5, EIF5A, EIF5A2, EIF5B, ELAVL1, ELAVL2, ELAVL4, EMC2, EMD, ENAH, ENO1, ENO3, EPRS1, ERH, ERO1A, ERP29, ESD, ETF1, ETFA, ETFB, EWSR1, EZR, FABP5, FAM120A, FARSA, FARSB, FASN, FAU, FEM1A, FEN1, FH, FHL1, FIGNL1, FIP1L1, FKBP1A, FKBP3, FKBP4, FKBP5, FLNA, FLNB, FMR1, FSCN1, FUBP1, FUBP3, FUS, FXR1, FXR2, FYTTD1, G3BP1, G3BP2, GADD45GIP1, GALK1, GAPDH, GAR1, GART, GCLM, GDI1, GDI2, GEMIN5, GET3, GFM1, GGCT, GIGYF2, GIPC1, GLIPR1L1, GLO1, GLRX3, GLUD1, GMPS, GNL3, GOLGA6L4, GOT2, GPI, GPS1, GRHPR, GRPEL1, GRSF1, GSPT1, GSTK1, GSTP1, GTF2I, GTPBP1, H1-1, H1-10, H1-2, H2AC12, H2AZ2, H2BC3, H2BC9, HARS1, HAT1, HDAC2, HDGF, HDGFL2, HDHD5, HDLBP, HELZ, HGS, HINT2, HK1, HMGB1, HMGB2, HMGB3, HNRNPA0, HNRNPA1, HNRNPA1L2, HNRNPA2B1, HNRNPA3, HNRNPAB, HNRNPC, HNRNPCL2, HNRNPCL4, HNRNPD, HNRNPDL, HNRNPF, HNRNPH1, HNRNPH2, HNRNPH3, HNRNPK, HNRNPL, HNRNPM, HNRNPR, HNRNPU, HNRNPUL1, HNRNPUL2, HPRT1, HSD17B10, HSP90AA1, HSP90AB1, HSP90B1, HSPA1B, HSPA1L, HSPA2, HSPA4, HSPA4L, HSPA5, HSPA8, HSPA9, HSPBP1, HSPD1, HSPE1, HSPH1, HYOU1, IBA57, IDH1, IDH3A, IGF2BP1, IGF2BP2, IGF2BP3, IGF2R, IK, ILF2, ILF3, IMMT, IMPDH2, INA, IPO5, IPO7, IQGAP1, IRS4, JPT2, KARS1, KCTD12, KHDRBS1, KHDRBS3, KHSRP, KIF5A, KIF5B, KLC1, KPNA2, KPNB1, KRT78, KTN1, LAP3, LARP1, LARP1B, LARP4, LARP4B, LARS1, LASP1, LDHA, LDHB, LIN28B, LMAN1, LOC102724594, LRPPRC, LRRC40, LRRC47, LRRC59, LSG1, LSM14A, LSM14B, LSM2, LTA4H, LTV1, LUC7L2, LUC7L3, LYZ, LZTFL1, MAGED1, MAGOH, MAP4, MAPK1, MAT2A, MAT2B, MATR3, MAVS, MCCC1, MCCC2, MCM2, MCM3, MCM7, MDH1, MDH2, METAP1, MEX3A, MIA3, MKRN2, MOB1B, MOGS, MOV10, MPG, MRI1, MRPL1, MRPL10, MRPL11, MRPL12, MRPL13, MRPL14, MRPL15, MRPL17, MRPL19, MRPL2, MRPL20, MRPL22, MRPL23, MRPL24, MRPL27, MRPL3, MRPL32, MRPL37, MRPL38, MRPL39, MRPL4, MRPL40, MRPL41, MRPL42, MRPL43, MRPL44, MRPL46, MRPL47, MRPL48, MRPL53, MRPL55, MRPL58, MRPL9, MRPS14, MRPS16, MRPS17, MRPS18A, MRPS18B, MRPS21, MRPS22, MRPS23, MRPS24, MRPS25, MRPS26, MRPS27, MRPS28, MRPS30, MRPS31, MRPS33, MRPS34, MRPS7, MRPS9, MSI1, MSI2, MTDH, MTHFD1, MTHFD2, MTIF2, MTPAP, MTPN, MYEF2, MYH10, MYH9, MYL12A, MYL6, NAA15, NAA25, NACA, NANS, NAP1L1, NAP1L4, NAPA, NARS1, NASP, NCAPH, NCBP1, NCBP3, NCOA5, NDRG1, NDUFA5, NDUFS1, NDUFV2, NIPSNAP1, NIPSNAP2, NME1, NME2, NMT1, NONO, NOP2, NOVA1, NPEPPS, NPM1, NRG1, NSFL1C, NSUN2, NTPCR, NUCLEOLIN, NUDC, NUDT21, NUDT5, NUFIP2, NXN, OAT, OLA1, OTUB1, P4HB, PA2G4, PABPC1, PABPC4, PABPC4L, PABPN1, PAFAH1B2, PAFAH1B3, PAICS, PAIP1, PARK7, PARP1, PAWR, PC, PCBP1, PCBP2, PCCA, PCCB, PCK2, PCMT1, PCNA, PCNP, PDCD5, PDCD6IP, PDHA1, PDIA3, PDIA4, PDIA6, PDLIM1, PEBP1, PEF1, PFAS, PFN1, PFN2, PGAM1, PGD, PGK1, PGM1, PGRMC1, PGRMC2, PHAX, PHB1, PHB2, PHGDH, PIH1D1, PIN4, PIP, PKM, PLS1, PLS3, PMPCB, PNN, PNP, POLDIP3, POTEB, PPA1, PPIA, PPIAL4G, PPIB, PPID, PPIF, PPIH, PPM1F, PPM1G, PPP1CA, PPP1CB, PPP1CC, PPP1R7, PPP2CA, PPP2R1A, PPP3CC, PPP5C, PRDX1, PRDX2, PRDX3, PRDX4, PRDX5, PRDX6, PRKAR2A, PRKCSH, PRKDC, PRKX, PRMT1, PRMT5, PRPF19, PRPF31, PRPF4, PRPF6, PRPH, PRRC2A, PRRC2C, PRSS2, PRSS3, PSAT1, PSMA8, PSMC2, PSMC3, PSMC6, PSMD11, PSMD3, PSMD9, PSME3, PSPC1, PTBP1, PTBP2, PTBP3, PTCD1, PTCD3, PTPA, PUF60, PUM1, PUM2, PURA, PYGL, QKI, RAB11B, RAB1A, RAB2A, RAB2B, RAB5C, RAB7A, RACK1, RAE1, RALY, RAN, RANBP1, RANBP2, RANGAP1, RARS1, RAVER1, RBBP4, RBFOX1, RBFOX2, RBM10, RBM12, RBM14, RBM15, RBM27, RBM3, RBM39, RBM4, RBM4B, RBM8A, RBMS3, RBMX, RC3H2, RCC1, RNH1, RO60, RPL10, RPL10A, RPL11, RPL12, RPL13, RPL14, RPL15, RPL17, RPL18, RPL18A, RPL19, RPL21, RPL22, RPL23, RPL23A, RPL24, RPL26L1, RPL27, RPL27A, RPL28, RPL29, RPL3, RPL30, RPL31, RPL34, RPL35, RPL36, RPL37A, RPL38, RPL4, RPL5, RPL6, RPL7, RPL7A, RPL8, RPLP0, RPLP2, RPN1, RPN2, RPRD1A, RPRD1B, RPS10, RPS11, RPS12, RPS13, RPS14, RPS15A, RPS16, RPS17, RPS18, RPS19, RPS2, RPS20, RPS21, RPS23, RPS24, RPS25, RPS26, RPS27, RPS28, RPS29, RPS3, RPS3A, RPS4X, RPS4Y1, RPS4Y2, RPS5, RPS6, RPS7, RPS8, RPS9, RPSA, RRBP1, RSU1, RTCA, RTCB, RUVBL1, RUVBL2, SAFB, SAFB2, SAP18, SAR1A, SARNP, SBSN, SCAF8, SCFD1, SDHB, SEC22B, SEC31A, SERBP1, SET, SF1, SF3A1, SF3A3, SF3B1, SF3B2, SF3B3, SF3B4, SF3B6, SFPQ, SH3GL1, SH3GLB1, SHMT1, SHMT2, SKP1, SLC1A5, SLC25A6, SLC3A2, SLIRP, SLTM, SMARCE1, SMNDC1, SNAP91, SND1, SNRNP200, SNRNP40, SNRNP70, SNRPA, SNRPA1, SNRPB, SNRPB2, SNRPC, SNRPD1, SNRPD2, SNRPD3, SNRPE, SNU13, SNW1, SNX1, SNX2, SOD1, SPTAN1, SPTBN1, SRI, SRM, SRP54, SRP68, SRP72, SRPK1, SRPRB, SRRM2, SRRT, SRSF1, SRSF10, SRSF11, SRSF12, SRSF2, SRSF3, SRSF5, SRSF6, SRSF7, SRSF8, SRSF9, SSB, SSBP1, SSR1, SSR4, SSRP1, ST13, STAU1, STAU2, STIP1, STMN1, STOML2, STRAP, STRBP, STUB1, STX12, STX7, SUGP2, SUMO3, SUPV3L1, SYNCRIP, TACC3, TADA2B, TAF15, TAGLN2, TALDO1, TARDBP, TARS2, TBCA, TBCB, TCERG1, TCP1, TFAM, TFRC, THRAP3, TIA1, TIAL1, TIPRL, TKT, TLN1, TMEM109, TMPO, TMX1, TNPO1, TNXB, TOMM34, TOP1, TOR1AIP1, TPI1, TPM3, TPM4, TRA2A, TRA2B, TRAP1, TRAPPC3, TRIM25, TRIM28, TRMT112, TSFM, TSLIG3A, TSLIG3B, TTC1, TTN, TUBA1C, TUBB, TUBB2A, TUBB2B, TUBB4B, TUBG1, TUFM, TXLNA, TXLNG, TXN, TXNDC5, TXNL1, U2AF2, U2SURP, UBA1, UBA2, UBA52, UBAP2, UBAP2L, UBE2K, UBE2M, UBE2S, UBE2T, UBE2V1, UBQLN2, UBQLN4, UBXN1, UCHL1, UCHL5, UCK2, UMPS, UNK, UPF1, UQCRC1, UQCRC2, USO1, USP10, USP5, VAMP2, VAPB, VARS1, VBP1, VCL, VCP, VDAC1, VDAC2, VIM, VPS35, VPS8, WBP11, WTAP, XPO1, XPO5, XRCC5, XRCC6, XRN2, YARS1, YBX1, YBX3, YLPM1, YTHDF1, YTHDF2, YTHDF3, YWHAB, YWHAE, YWHAG, YWHAH, YWHAQ, YWHAZ, ZC3H11A, ZC3H14, ZC3H15, ZC3H7B, ZC3HAV1, ZCCHC3, ZFR, ZNF140, ZNF207, ZNF326, ZNF638, ZNF768

Column: mmc4.xlsx-SARS-CoV-2_with_vs_no_crosslink-PreyGene
Caption: proteins were also significantly and reproducibly enriched in our experiments (Figures 1C and 1D; **Table S3**)  Table S3. SAINTexpress analyses of the ChIRP-MS dataset, related to Figure 1
Genes (501): AARS1, AASDHPPT, ABCE1, ABCF1, ABCF2, ACE2, ACLY, ACP1, ACTA2, ACTG1, ACTN2, ACTN4, ADAR, ADSL, AHCY, AHSA1, ALDOA, ALDOC, ALYREF, ANKRD36B, ANXA11, ANXA2, ANXA5, ANXA6, APRT, ARF3, ARHGDIA, ARPC4, ASNS, ATIC, ATP5F1A, ATP5F1B, ATXN10, ATXN2L, BZW1, C1QBP, CA2, CACYBP, CAND1, CANX, CAPRIN1, CAPZA1, CAT, CBR1, CCAR2, CCT2, CCT3, CCT4, CCT6A, CCT7, CCT8, CDC37, CDK1, CDSN, CDV3, CELF1, CFL1, CHMP4B, CIRBP, CKB, CLIC1, CLNS1A, CLTC, CRKL, CS, CSDE1, CSE1L, CSTB, CTPS1, DAP3, DAZAP1, DCTN2, DDX1, DDX17, DDX19A, DDX39A, DDX3X, DDX3Y, DDX5, DDX6, DENR, DFFA, DHX36, DHX9, DNAJA1, DNAJA2, DNAJC9, DRG1, EEF1A1, EEF1B2, EEF1D, EEF1G, EEF2, EIF2S1, EIF2S2, EIF3A, EIF3B, EIF3F, EIF3G, EIF4A1, EIF4A2, EIF4A3, EIF4B, EIF4G1, EIF4H, EIF5, EIF5A, EIF5A2, EIF5B, ELAVL1, ELAVL2, ENO1, ENO3, EPRS1, ESD, ETF1, ETFA, EWSR1, EZR, FAM120A, FARSB, FASN, FEM1A, FH, FHL1, FKBP1A, FKBP3, FKBP4, FLNA, FLNB, FUBP1, FUBP3, FUS, G3BP1, G3BP2, GADD45GIP1, GAPDH, GART, GCN1, GDI1, GDI2, GIPC1, GLRX3, GMPS, GOT2, GPI, GRHPR, GSPT1, GSTP1, H1-1, H1-2, H2AC12, H2BC3, HARS1, HAT1, HDLBP, HESX1, HNRNPA0, HNRNPA1, HNRNPA1L2, HNRNPA2B1, HNRNPA3, HNRNPAB, HNRNPC, HNRNPCL2, HNRNPD, HNRNPDL, HNRNPF, HNRNPH1, HNRNPH2, HNRNPH3, HNRNPK, HNRNPL, HNRNPM, HNRNPR, HNRNPU, HNRNPUL1, HPRT1, HSP90AA1, HSP90AB1, HSP90B1, HSPA1B, HSPA1L, HSPA2, HSPA4, HSPA5, HSPA8, HSPA9, HSPD1, HSPH1, IARS1, IDH1, IGF2BP1, IGF2BP2, IGF2BP3, ILF2, ILF3, IMPDH2, IPO4, IPO5, JCAD, KARS1, KHSRP, KIF5B, KLC1, KPNA2, KPNB1, LAP3, LARP1, LARP1B, LARP4, LARP4B, LDHA, LDHB, LIN28B, LRPPRC, LRRC47, LSM12, MAGOH, MAP3K19, MAP4, MAPK1, MAT2A, MAT2B, MATR3, MCTS1, MDH1, MDH2, MOV10, MPST, MRI1, MRPL11, MRPL12, MRPL13, MRPL15, MRPL2, MRPL23, MRPL27, MRPL3, MRPL37, MRPL39, MRPL4, MRPL41, MRPL43, MRPL46, MRPL58, MRPS23, MRPS26, MRPS27, MRPS30, MRPS9, MSI1, MSI2, MTDH, MTHFD1, MTPN, MYH9, MYL12A, MYL6, NAA15, NACA, NANS, NAP1L1, NAP1L4, NARS1, NHERF1, NME1, NME2, NONO, NPEPPS, NPM1, NTPCR, NUCLEOLIN, NUDC, OAT, OLA1, OTUB1, PA2G4, PABPC1, PABPC4, PABPC4L, PABPN1, PAFAH1B2, PAICS, PARK7, PARP1, PCBP1, PCBP2, PCCA, PCCB, PCNA, PDCD6IP, PDIA3, PDIA4, PDIA6, PDLIM1, PEBP1, PFN1, PGAM1, PGD, PGK1, PHGDH, PIN4, PKM, PLS1, PLS3, PNP, PPA1, PPIA, PPIB, PPID, PPP1CA, PPP1CB, PPP1CC, PPP2CA, PPP2R1A, PPP3CC, PRDX1, PRDX2, PRDX4, PRDX6, PRKAR2A, PRKX, PRMT1, PRMT5, PRSS2, PRSS3, PSAT1, PSMA1, PSMA5, PSMD11, PTBP1, PTCD3, PUM1, PURA, PURB, PYGL, QKI, RAB1A, RAB2B, RAB5C, RAB7A, RACK1, RAE1, RALY, RAN, RANBP1, RANGAP1, RARS1, RBM14, RBM3, RBM4, RBM8A, RBMX, RNH1, RPL11, RPL12, RPL13, RPL17, RPL18, RPL19, RPL22, RPL23, RPL23A, RPL24, RPL27, RPL27A, RPL29, RPL3, RPL31, RPL35, RPL37A, RPL4, RPL5, RPL6, RPL7, RPL7A, RPLP0, RPN1, RPS10, RPS12, RPS13, RPS14, RPS15A, RPS16, RPS17, RPS18, RPS19, RPS2, RPS20, RPS24, RPS25, RPS26, RPS28, RPS3, RPS3A, RPS4X, RPS4Y1, RPS6, RPS7, RPS8, RPS9, RPSA, RTCA, RTCB, RUVBL1, RUVBL2, SAFB, SAR1A, SARNP, SERBP1, SET, SF1, SFPQ, SH3GL1, SHMT1, SKP1, SLC25A6, SND1, SNRPA, SNRPC, SNRPD2, SNRPD3, SNRPE, SNX5, SOD1, SRM, SRPK1, SRSF1, SRSF10, SRSF12, SRSF3, SRSF7, SRSF8, SRSF9, SSB, SSBP1, ST13, STIP1, STMN1, STRAP, SUMO3, SYNCRIP, TAGLN2, TARDBP, TARS1, TBCA, TBCB, TCP1, TIA1, TKT, TLN1, TNPO1, TOMM34, TPI1, TPM2, TPT1, TRAP1, TRIM28, TSLIG3A, TSLIG3B, TTC1, TUBA1C, TUBB, TUBB2A, TUBB2B, TUBB4B, TUBB6, TUFM, TXLNA, TXN, U2AF2, UBA1, UBA52, UBAP2L, UBE2L3, UBE2N, UBXN1, UCHL1, UMPS, UPF1, USO1, USP10, VCL, VCP, VIM, WARS1, XRCC6, YARS1, YBX1, YBX3, YWHAB, YWHAE, YWHAG, YWHAH, YWHAQ, YWHAZ, ZC3HAV1, ZCCHC3, ZNF326, ZYX

Column: mmc5.xlsx-Feuil1-Intersection_of_our_SARS-CoV-2_RNA_interactome_with
Caption: RNA host factors identified in these studies were also enriched in our ChIRP-MS interactome (**Table S4**)  Table S4. List of RBP identified in ChIRP-MS that overlap with other SARS-CoV-2 interactomes, related to Figure 1
Genes (21): DDX1, EIF4H, FUBP3, G3BP2, HDLBP, HNRNPA0, HNRNPA1, HNRNPA3, IGF2BP1, IGF2BP2, MOV10, PABPC1, PABPC4, PCBP2, SND1, STRAP, SYNCRIP, USO1, XRCC5, YBX1, YBX3

Column: mmc5.xlsx-Feuil1-Unnamed_1
Genes (5): ATXN2L, EEF2, RPS3, RTCB, SERBP1

Column: mmc5.xlsx-Feuil1-Unnamed_2
Genes (5): DDX1, GPI, IGF2BP1, STRAP, USO1

Column: mmc5.xlsx-Feuil1-Unnamed_3
Genes (39): DAZAP1, DDX17, DDX5, DHX9, ELAVL1, EWSR1, FAM120A, FUBP1, FUS, HNRNPC, HNRNPD, HNRNPDL, HNRNPH1, HNRNPH3, HNRNPK, HNRNPM, HNRNPR, IGF2BP3, ILF2, ILF3, KHSRP, MAP4, MATR3, NONO, PA2G4, POLDIP3, PTBP1, PURA, QKI, RALY, RBM14, RBMX, SFPQ, SRSF1, SRSF3, SRSF7, TARDBP, TSLIG3A, ZC3HAV1

Column: mmc5.xlsx-Feuil1-Unnamed_4
Genes (7): CAPRIN1, EIF4G1, PGK1, PPIA, STIP1, TAGLN2, UPF1

Column: mmc5.xlsx-Feuil1-Unnamed_5
Genes (16): ACTN4, CCAR2, CCT2, DDX6, EIF3F, FASN, HNRNPF, KPNA2, RACK1, RBM4, RPS19, RRBP1, SARNP, TIA1, XRCC5, ZNF326

Column: mmc5.xlsx-Feuil1-Unnamed_6
Genes (11): DDX3Y, HNRNPA1L2, HNRNPU, HNRNPUL1, HNRNPUL2, NUCLEOLIN, PCBP1, RPS20, RPS3A, SAFB, XRCC6

Column: mmc3.xlsx-Infection_vs_Mock-Gene_Symbol
Caption: were separated by SDS-PAGE, visualized by silver staining (Figure 1B), and analyzed by MS (**Table S2**)  Table S2. Datasets of the mass spectrometry analyses, related to Figure 1
Genes (1173): AARS1, AARS2, AASDHPPT, ABCE1, ABCF1, ABCF2, ABHD10, ABHD11, ABI1, ACAA2, ACACA, ACAD8, ACAD9, ACADM, ACADS, ACADSB, ACAT1, ACAT2, ACBD3, ACE2, ACIN1, ACLY, ACO2, ACOT2, ACP1, ACSS1, ACTA2, ACTG1, ACTN1, ACTN2, ACTN4, ADAR, ADSS2, AFG3L2, AHCY, AHNAK, AHSA1, AIMP1, AIMP2, AIP, AK1, AK3, AKAP1, AKAP8, AKAP8L, AKR1A1, AKR1B1, AKR7A2, ALDH18A1, ALDH1B1, ALDH1L2, ALDH2, ALDH3A2, ALDH5A1, ALDH6A1, ALDH7A1, ALDH9A1, ALDOA, ALDOC, ALKBH5, ALOX12B, ALOXE3, ALYREF, ANO6, ANP32A, ANXA1, ANXA11, ANXA2, ANXA5, ANXA6, ANXA7, AP1B1, APEX1, API5, APOD, APP, APRT, ARF3, ARHGDIA, ARPC4, ASNS, ATIC, ATP1B3, ATP5F1A, ATP5F1B, ATP5PB, ATP5PO, ATP6V1B2, ATP6V1G1, ATPAF1, ATXN10, ATXN2, ATXN2L, BAIAP2, BANF1, BAP1, BCCIP, BCKDHA, BCLAF1, BLMH, BOLA2, BPIFB1, BPNT1, BSG, BUB3, BZW1, BZW2, C1QBP, C8orf33, CA2, CACYBP, CALD1, CALR, CAND1, CANX, CAPN1, CAPRIN1, CAPZA1, CAPZB, CARS2, CAT, CBR1, CBX3, CCAR2, CCDC124, CCDC181, CCDC43, CCT2, CCT3, CCT4, CCT5, CCT6A, CCT7, CCT8, CD180, CD2BP2, CDC37, CDC5L, CDK1, CDKN2A, CDSN, CDV3, CELF1, CELF2, CFAP20, CFL1, CGGBP1, CHCHD1, CHCHD2, CHD3, CHLSN, CHMP2B, CHMP4B, CHMP5, CHTOP, CIRBP, CIZ1, CKAP4, CKAP5, CKB, CLIC1, CLNS1A, CLPP, CLPX, CLTC, CLU, CLUH, COPS4, COQ8A, COX4I1, COX5A, CPA4, CPNE3, CPOX, CPS1, CPSF6, CPSF7, CPT2, CRKL, CS, CSDE1, CSE1L, CSNK2A1, CSPG4, CST6, CSTB, CSTF2, CSTF3, CTPS1, CTTN, CUTA, CYCS, CYRIB, DAP3, DARS1, DARS2, DAZAP1, DBNL, DBR1, DBT, DCTN1, DCTN2, DCTN3, DCXR, DDRGK1, DDX1, DDX17, DDX19A, DDX21, DDX39A, DDX39B, DDX3X, DDX3Y, DDX42, DDX46, DDX5, DDX6, DECR1, DENR, DES, DFFA, DHRS4, DHX15, DHX30, DHX9, DIS3, DLAT, DLD, DLST, DMBT1, DNAJA1, DNAJA2, DNAJA3, DNAJB11, DNAJC7, DNAJC8, DNAJC9, DNM1L, DNM2, DOK7, DRG1, DTYMK, DUSP3, DYNC1H1, ECH1, ECHS1, ECI1, ECM1, EDARADD, EDC4, EDF1, EEF1A1, EEF1B2, EEF1D, EEF1E1, EEF1G, EEF2, EFTUD2, EIF1AX, EIF2A, EIF2AK2, EIF2S1, EIF2S2, EIF2S3B, EIF3A, EIF3B, EIF3C, EIF3D, EIF3E, EIF3F, EIF3G, EIF3H, EIF3I, EIF3J, EIF3K, EIF3L, EIF4A1, EIF4A2, EIF4A3, EIF4B, EIF4G1, EIF4G2, EIF4H, EIF5, EIF5A, EIF5A2, EIF5B, ELAC2, ELAVL1, ELAVL2, ELAVL4, EMC2, EMD, ENAH, ENO1, ENO3, EPRS1, ERH, ERO1A, ERP29, ESD, ETF1, ETFA, ETFB, ETFDH, EWSR1, EZR, FABP4, FABP5, FAHD1, FAM120A, FAM162A, FARSA, FARSB, FASN, FASTKD2, FASTKD4, FAU, FDXR, FEM1A, FEN1, FH, FHL1, FIGNL1, FIP1L1, FKBP1A, FKBP3, FKBP4, FKBP5, FLNA, FLNB, FMR1, FSCN1, FUBP1, FUBP3, FUS, FXR1, FXR2, FYTTD1, G3BP1, G3BP2, GADD45GIP1, GALK1, GAPDH, GAR1, GART, GATB, GCDH, GCLM, GDI1, GDI2, GEMIN5, GET3, GFM1, GGCT, GIGYF2, GIPC1, GLDC, GLIPR1L1, GLO1, GLRX3, GLRX5, GLS, GLUD1, GMPS, GNL3, GOLGA6L4, GOT2, GPI, GPS1, GPT2, GRHPR, GRPEL1, GRSF1, GSPT1, GSS, GSTK1, GSTP1, GTF2I, GTPBP1, H1-1, H1-10, H1-2, H2AC12, H2AZ2, H2BC3, H2BC9, H3C15, H4C1, HADH, HADHA, HADHB, HAL, HARS1, HAT1, HBB, HDAC2, HDGF, HDGFL2, HDHD3, HDHD5, HDLBP, HELZ, HGS, HIBCH, HINT2, HK1, HMGB1, HMGB2, HMGB3, HNRNPA0, HNRNPA1, HNRNPA1L2, HNRNPA2B1, HNRNPA3, HNRNPAB, HNRNPC, HNRNPCL2, HNRNPCL4, HNRNPD, HNRNPDL, HNRNPF, HNRNPH1, HNRNPH2, HNRNPH3, HNRNPK, HNRNPL, HNRNPM, HNRNPR, HNRNPU, HNRNPUL1, HNRNPUL2, HPRT1, HSD17B10, HSD17B4, HSD17B8, HSDL2, HSP90AA1, HSP90AB1, HSP90B1, HSPA1B, HSPA1L, HSPA2, HSPA4, HSPA4L, HSPA5, HSPA8, HSPA9, HSPB1, HSPBP1, HSPD1, HSPE1, HSPH1, HYOU1, IARS2, IBA57, IDH1, IDH2, IDH3A, IDH3B, IGF2BP1, IGF2BP2, IGF2BP3, IGF2R, IK, ILF2, ILF3, IMMT, IMPDH2, INA, IPO5, IPO7, IQGAP1, IRS4, ISCA2, IVD, JCHAIN, JPT2, KARS1, KCTD12, KHDRBS1, KHDRBS3, KHSRP, KIF5A, KIF5B, KLC1, KNG1, KPLCE, KPNA2, KPNB1, KRT13, KRT78, KTN1, KYAT3, L2HGDH, LAP3, LARP1, LARP1B, LARP4, LARP4B, LARS1, LARS2, LASP1, LDHA, LDHB, LETM1, LIN28B, LMAN1, LOC102724594, LONP1, LRCH2, LRPPRC, LRRC40, LRRC47, LRRC59, LSG1, LSM14A, LSM14B, LSM2, LTA4H, LTF, LTV1, LUC7L2, LUC7L3, LYPLA1, LYRM7, LYZ, LZTFL1, MACROD1, MAGED1, MAGOH, MAP4, MAPK1, MAPK3, MAT2A, MAT2B, MATR3, MAVS, MCCC1, MCCC2, MCM2, MCM3, MCM7, MDH1, MDH2, ME2, METAP1, MEX3A, MIA3, MKRN2, MMAB, MMUT, MOB1B, MOGS, MOV10, MPG, MPO, MPST, MRI1, MRPL1, MRPL10, MRPL11, MRPL12, MRPL13, MRPL14, MRPL15, MRPL17, MRPL19, MRPL2, MRPL20, MRPL22, MRPL23, MRPL24, MRPL27, MRPL3, MRPL32, MRPL37, MRPL38, MRPL39, MRPL4, MRPL40, MRPL41, MRPL42, MRPL43, MRPL44, MRPL46, MRPL47, MRPL48, MRPL49, MRPL53, MRPL55, MRPL58, MRPL9, MRPS14, MRPS16, MRPS17, MRPS18A, MRPS18B, MRPS2, MRPS21, MRPS22, MRPS23, MRPS24, MRPS25, MRPS26, MRPS27, MRPS28, MRPS30, MRPS31, MRPS33, MRPS34, MRPS7, MRPS9, MSI1, MSI2, MTDH, MTHFD1, MTHFD1L, MTHFD2, MTIF2, MTPAP, MTPN, MYEF2, MYG1, MYH10, MYH9, MYL12A, MYL6, NAA15, NAA25, NACA, NADK2, NANS, NAP1L1, NAP1L4, NAPA, NARS1, NARS2, NASP, NCAPH, NCBP1, NCBP3, NCCRP1, NCOA5, NDRG1, NDUFA5, NDUFAF3, NDUFAF7, NDUFS1, NDUFS3, NDUFS7, NDUFV1, NDUFV2, NFS1, NFU1, NIPSNAP1, NIPSNAP2, NLN, NME1, NME2, NME6, NMT1, NNT, NONO, NOP2, NOVA1, NPEPPS, NPM1, NRG1, NSFL1C, NSUN2, NT5DC2, NT5DC3, NTPCR, NUCLEOLIN, NUDC, NUDT21, NUDT5, NUFIP2, NXN, OAT, OLA1, OTUB1, OXCT1, P4HB, PA2G4, PABPC1, PABPC1L2A, PABPC4, PABPC4L, PABPN1, PAFAH1B2, PAFAH1B3, PAICS, PAIP1, PARK7, PARP1, PAWR, PAXX, PC, PCBP1, PCBP2, PCCA, PCCB, PCK2, PCMT1, PCNA, PCNP, PDCD5, PDCD6IP, PDE12, PDHA1, PDHA2, PDHB, PDIA3, PDIA4, PDIA6, PDK1, PDK3, PDLIM1, PDPR, PEBP1, PEF1, PFAS, PFN1, PFN2, PGAM1, PGD, PGK1, PGM1, PGRMC1, PGRMC2, PHAX, PHB1, PHB2, PHGDH, PIH1D1, PIN4, PIP, PITRM1, PKM, PLS1, PLS3, PMPCA, PMPCB, PNN, PNP, PNPT1, POF1B, POLDIP2, POLDIP3, POTEB, PPA1, PPA2, PPIA, PPIAL4G, PPIB, PPID, PPIF, PPIH, PPM1F, PPM1G, PPP1CA, PPP1CB, PPP1CC, PPP1R7, PPP2CA, PPP2R1A, PPP3CC, PPP5C, PRDX1, PRDX2, PRDX3, PRDX4, PRDX5, PRDX6, PRKAR2A, PRKCSH, PRKDC, PRKX, PRMT1, PRMT5, PRPF19, PRPF31, PRPF4, PRPF6, PRPH, PRRC2A, PRRC2C, PRSS2, PRSS3, PSAT1, PSMA1, PSMA8, PSMB6, PSMC2, PSMC3, PSMC6, PSMD11, PSMD3, PSMD9, PSME3, PSPC1, PTBP1, PTBP2, PTBP3, PTCD1, PTCD3, PTPA, PUF60, PUM1, PUM2, PURA, PUS1, PYCR1, PYCR2, PYGL, QKI, RAB11B, RAB1A, RAB2A, RAB2B, RAB5C, RAB7A, RACK1, RAE1, RALY, RAN, RANBP1, RANBP2, RANGAP1, RARS1, RARS2, RAVER1, RBBP4, RBFOX1, RBFOX2, RBM10, RBM12, RBM14, RBM15, RBM27, RBM3, RBM39, RBM4, RBM4B, RBM8A, RBMS3, RBMX, RC3H2, RCC1, RNH1, RO60, RPL10, RPL10A, RPL11, RPL12, RPL13, RPL14, RPL15, RPL17, RPL18, RPL18A, RPL19, RPL21, RPL22, RPL23, RPL23A, RPL24, RPL26L1, RPL27, RPL27A, RPL28, RPL29, RPL3, RPL30, RPL31, RPL32, RPL34, RPL35, RPL36, RPL37A, RPL38, RPL4, RPL5, RPL6, RPL7, RPL7A, RPL8, RPL9, RPLP0, RPLP2, RPN1, RPN2, RPRD1A, RPRD1B, RPS10, RPS11, RPS12, RPS13, RPS14, RPS15A, RPS16, RPS17, RPS18, RPS19, RPS2, RPS20, RPS21, RPS23, RPS24, RPS25, RPS26, RPS27, RPS28, RPS29, RPS3, RPS3A, RPS4X, RPS4Y1, RPS4Y2, RPS5, RPS6, RPS7, RPS8, RPS9, RPSA, RPUSD3, RRBP1, RSU1, RTCA, RTCB, RTRAF, RUVBL1, RUVBL2, SAFB, SAFB2, SAP18, SAR1A, SARNP, SARS2, SBSN, SCAF8, SCFD1, SDHA, SDHB, SEC22B, SEC31A, SERBP1, SET, SF1, SF3A1, SF3A3, SF3B1, SF3B2, SF3B3, SF3B4, SF3B6, SFPQ, SFXN1, SH3GL1, SH3GLB1, SHMT1, SHMT2, SKP1, SLC1A5, SLC25A13, SLC25A44, SLC25A5, SLC25A6, SLC3A2, SLIRP, SLTM, SMARCE1, SMNDC1, SNAP91, SND1, SNRNP200, SNRNP40, SNRNP70, SNRPA, SNRPA1, SNRPB, SNRPB2, SNRPC, SNRPD1, SNRPD2, SNRPD3, SNRPE, SNU13, SNW1, SNX1, SNX2, SOD1, SOD2, SORBS1, SPTAN1, SPTBN1, SRI, SRM, SRP54, SRP68, SRP72, SRPK1, SRPRB, SRRM2, SRRT, SRSF1, SRSF10, SRSF11, SRSF12, SRSF2, SRSF3, SRSF5, SRSF6, SRSF7, SRSF8, SRSF9, SSB, SSBP1, SSR1, SSR4, SSRP1, ST13, STAU1, STAU2, STIP1, STMN1, STOML2, STRAP, STRBP, STUB1, STX12, STX7, SUCLA2, SUCLG2, SUGP2, SUMO3, SUPV3L1, SYNCRIP, SYPL1, TACC3, TACO1, TADA2B, TAF15, TAGLN2, TALDO1, TARDBP, TARS2, TBCA, TBCB, TCERG1, TCP1, TFAM, TFRC, THNSL1, THRAP3, TIA1, TIAL1, TIMM44, TIPRL, TKT, TLN1, TMEM109, TMPO, TMX1, TNPO1, TNXB, TOMM34, TOP1, TOR1AIP1, TPI1, TPM2, TPM3, TPM4, TRA2A, TRA2B, TRAP1, TRAPPC3, TRIM25, TRIM28, TRMT112, TSFM, TSLIG3A, TSLIG3B, TST, TTC1, TTN, TUBA1C, TUBB, TUBB2A, TUBB2B, TUBB4B, TUBG1, TUFM, TXLNA, TXLNG, TXN, TXNDC5, TXNL1, U2AF2, U2SURP, UBA1, UBA2, UBA52, UBAP2, UBAP2L, UBE2K, UBE2M, UBE2S, UBE2T, UBE2V1, UBQLN2, UBQLN4, UBXN1, UCHL1, UCHL5, UCK2, UMPS, UNK, UPF1, UQCRC1, UQCRC2, UQCRFS1, USO1, USP10, USP5, VAMP2, VAPB, VARS1, VBP1, VCL, VCP, VDAC1, VDAC2, VIM, VPS35, VPS8, WBP11, WTAP, XPNPEP3, XPO1, XPO5, XRCC5, XRCC6, XRN2, YARS1, YARS2, YBX1, YBX3, YLPM1, YTHDF1, YTHDF2, YTHDF3, YWHAB, YWHAE, YWHAG, YWHAH, YWHAQ, YWHAZ, ZC3H11A, ZC3H14, ZC3H15, ZC3H7B, ZC3HAV1, ZCCHC3, ZFR, ZNF140, ZNF207, ZNF326, ZNF638, ZNF75D, ZNF768

Column: mmc3.xlsx-Infection_with_vs_no_crosslink-Gene_Symbol
Caption: were separated by SDS-PAGE, visualized by silver staining (Figure 1B), and analyzed by MS (**Table S2**)  Table S2. Datasets of the mass spectrometry analyses, related to Figure 1
Genes (524): AARS1, AASDHPPT, ABCE1, ABCF1, ABCF2, ACACA, ACE2, ACLY, ACP1, ACTA2, ACTG1, ACTN2, ACTN4, ADAR, ADSL, AHCY, AHSA1, ALDOA, ALDOC, ALYREF, ANKRD36B, ANO6, ANXA1, ANXA11, ANXA2, ANXA5, ANXA6, APOD, APRT, ARF3, ARHGDIA, ARPC4, ASNS, ATIC, ATP5F1A, ATP5F1B, ATXN10, ATXN2L, BOLA2, BTN1A1, BZW1, C1QBP, CA2, CACYBP, CAND1, CANX, CAPRIN1, CAPZA1, CAT, CBR1, CCAR2, CCT2, CCT3, CCT4, CCT6A, CCT7, CCT8, CDC37, CDK1, CDSN, CDV3, CELF1, CFL1, CHMP4B, CIRBP, CKB, CLIC1, CLNS1A, CLTC, CRKL, CS, CSDE1, CSE1L, CSTB, CTPS1, DAP3, DAZAP1, DCTN2, DDX1, DDX17, DDX19A, DDX39A, DDX3X, DDX3Y, DDX5, DDX6, DENR, DFFA, DHX36, DHX9, DNAJA1, DNAJA2, DNAJC9, DRG1, EEF1A1, EEF1B2, EEF1D, EEF1G, EEF2, EIF2S1, EIF2S2, EIF3A, EIF3B, EIF3F, EIF3G, EIF4A1, EIF4A2, EIF4A3, EIF4B, EIF4G1, EIF4H, EIF5, EIF5A, EIF5A2, EIF5B, ELAVL1, ELAVL2, ENO1, ENO3, EPRS1, ESD, ESPN, ETF1, ETFA, EWSR1, EZR, FAM120A, FARSB, FASN, FEM1A, FH, FHL1, FKBP1A, FKBP3, FKBP4, FLNA, FLNB, FUBP1, FUBP3, FUS, G3BP1, G3BP2, GADD45GIP1, GAPDH, GART, GCN1, GDI1, GDI2, GIPC1, GLRX3, GMPS, GOT2, GPI, GRHPR, GSPT1, GSTP1, H1-1, H1-2, H2AC12, H2BC3, H3C15, H4C1, HARS1, HAT1, HBB, HDLBP, HESX1, HNRNPA0, HNRNPA1, HNRNPA1L2, HNRNPA2B1, HNRNPA3, HNRNPAB, HNRNPC, HNRNPCL2, HNRNPD, HNRNPDL, HNRNPF, HNRNPH1, HNRNPH2, HNRNPH3, HNRNPK, HNRNPL, HNRNPM, HNRNPR, HNRNPU, HNRNPUL1, HPRT1, HSP90AA1, HSP90AB1, HSP90B1, HSPA1B, HSPA1L, HSPA2, HSPA4, HSPA5, HSPA8, HSPA9, HSPD1, HSPE1, HSPH1, IARS1, IDH1, IGF2BP1, IGF2BP2, IGF2BP3, ILF2, ILF3, IMPDH2, IPO4, IPO5, JCAD, KARS1, KHSRP, KIF5B, KLC1, KPNA2, KPNB1, LAMC1, LAP3, LARP1, LARP1B, LARP4, LARP4B, LDHA, LDHB, LIN28B, LRPPRC, LRRC47, LSM12, LYZ, MAGOH, MAP3K19, MAP4, MAPK1, MAT2A, MAT2B, MATR3, MCCC1, MCTS1, MDH1, MDH2, MOV10, MPST, MRI1, MRPL11, MRPL12, MRPL13, MRPL15, MRPL2, MRPL23, MRPL27, MRPL3, MRPL37, MRPL39, MRPL4, MRPL41, MRPL43, MRPL46, MRPL58, MRPS23, MRPS26, MRPS27, MRPS30, MRPS9, MSI1, MSI2, MTDH, MTHFD1, MTPN, MYH9, MYL12A, MYL6, NAA15, NACA, NANS, NAP1L1, NAP1L4, NARS1, NCCRP1, NHERF1, NME1, NME2, NONO, NPEPPS, NPM1, NTPCR, NUCLEOLIN, NUDC, NXN, OAT, OLA1, OTUB1, PA2G4, PABPC1, PABPC1L2A, PABPC4, PABPC4L, PABPN1, PAFAH1B2, PAICS, PARK7, PARP1, PC, PCBP1, PCBP2, PCCA, PCCB, PCNA, PDCD6IP, PDHA1, PDIA3, PDIA4, PDIA6, PDLIM1, PEBP1, PFN1, PGAM1, PGD, PGK1, PHGDH, PIN4, PIP, PKM, PLS1, PLS3, PNP, PPA1, PPIA, PPIB, PPID, PPP1CA, PPP1CB, PPP1CC, PPP2CA, PPP2R1A, PPP3CC, PRDX1, PRDX2, PRDX4, PRDX6, PRKAR2A, PRKX, PRMT1, PRMT5, PRSS2, PRSS3, PSAT1, PSMA1, PSMA5, PSMD11, PTBP1, PTCD3, PUM1, PURA, PURB, PYGL, QKI, RAB1A, RAB2B, RAB5C, RAB7A, RACK1, RAE1, RALY, RAN, RANBP1, RANGAP1, RARS1, RBM14, RBM3, RBM4, RBM8A, RBMX, RNH1, RPL11, RPL12, RPL13, RPL17, RPL18, RPL19, RPL22, RPL23, RPL23A, RPL24, RPL27, RPL27A, RPL29, RPL3, RPL31, RPL35, RPL37A, RPL4, RPL5, RPL6, RPL7, RPL7A, RPL9, RPLP0, RPN1, RPS10, RPS12, RPS13, RPS14, RPS15A, RPS16, RPS17, RPS18, RPS19, RPS2, RPS20, RPS24, RPS25, RPS26, RPS28, RPS3, RPS3A, RPS4X, RPS4Y1, RPS6, RPS7, RPS8, RPS9, RPSA, RTCA, RTCB, RTRAF, RUVBL1, RUVBL2, SAFB, SAR1A, SARNP, SERBP1, SET, SF1, SFPQ, SH3GL1, SHMT1, SKP1, SLC25A6, SND1, SNRPA, SNRPC, SNRPD2, SNRPD3, SNRPE, SNX5, SOD1, SRM, SRPK1, SRSF1, SRSF10, SRSF12, SRSF3, SRSF7, SRSF8, SRSF9, SSB, SSBP1, ST13, STIP1, STMN1, STRAP, SUMO3, SYNCRIP, TAGLN2, TARDBP, TARS1, TBCA, TBCB, TCP1, TIA1, TKT, TLN1, TNPO1, TOMM34, TPI1, TPM2, TPM3, TPT1, TRAP1, TRIM28, TSLIG3A, TSLIG3B, TTC1, TUBA1C, TUBB, TUBB2A, TUBB2B, TUBB4B, TUBB6, TUFM, TXLNA, TXN, U2AF2, UBA1, UBA52, UBAP2L, UBE2L3, UBE2N, UBXN1, UCHL1, UMPS, UPF1, USO1, USP10, VCL, VCP, VIM, WARS1, XRCC6, YARS1, YBX1, YBX3, YWHAB, YWHAE, YWHAG, YWHAH, YWHAQ, YWHAZ, ZC3HAV1, ZCCHC3, ZNF326, ZYX
